Gene lists read by software from the paper's tables and supplementary files (Rummagene). Names were converted to human gene symbols, whatever the organism studied; row order is not kept.

Genes (12): SLC31A1 HOXA9 DLD FDX1 ATP7A STEAP1 ZDHHC20 MT-CO2 ATP7B DLAT METTL16 NFE2L2
Column: ADVS-9999-e78793-s001.docx-0-Target_gene

Paper: PMC13771407
